Paper: PMC13559597
Gene lists read by software from the paper's tables and supplementary files (Rummagene). Names were converted to human gene symbols, whatever the organism studied; row order is not kept.

Column: v1.xml-Table_2-Target
Genes (6): TIMP1, CDK4, CEBPB, COMT, SOX9, TOP2A
